Paper: PMC12225032
Gene lists read by software from the paper's tables and supplementary files (Rummagene). Names were converted to human gene symbols, whatever the organism studied; row order is not kept.

Column: 12935_2025_3844_MOESM1_ESM.xlsx-gene-Supplementary_Data_1_A_gene_list_of_stromal_and_immune_signatures
Genes (282): LRRC15, IL10RA, ATP8B4, TLR2, DCN, TGFB1, GMFG, ITM2A, IL18R1, RNASE6, PTPRCAP, FCGR2B, PLXNC1, IL2RG, ADAM12, GMIP, ERG, SIGLEC1, COL6A3, GZMK, CXCL9, LY96, S100A9, TCF21, LUM, OLFML1, CDH5, MSR1, LCP2, GBP1, RGS1, BCL2A1, LPXN, CCDC69, SELPLG, ITGB2, NCF2, LTB, TNN, LST1, SH2B3, COL3A1, NME8, RAB27A, CD300A, IL18RAP, CILP, CCR7, IL7R, CD14, F13A1, VCAM1, ADAMTS5, HEPH, C1QA, ITGA4, SP140, EDIL3, TNFAIP3, ZEB2, IRF8, CORO1A, CLEC2B, GNLY, TNFSF4, IL4R, RHOG, CD37, VSIG4, LILRB2, HDC, MFAP5, HLA-B, EMP3, COL8A2, SAMSN1, FMO1, CD48, HLA-F, CASP1, TYROBP, GLRX, ZNF423, ENPEP, TRAT1, CD69, VAV1, IL2RB, KCNJ8, SPON2, IL32, GBP2, IKZF1, CD2, CXCL14, RABGAP1L, EVI2B, COL1A2, LDB2, COL10A1, CD86, RARRES2, MFSD1, TCIRG1, CD3D, FRZB, ABCA6, CD53, CD163, ITIH5, ZAP70, ARHGEF6, MAFB, COX7A1, APBB1IP, CD74, IGSF6, CD302, SAMHD1, HCK, FAP, COL5A3, C1QB, MAF, RGS4, CSTA, EDNRA, ACTG2, ITIH3, LY86, CD52, HGF, ISLR, ADCY7, PCDH12, LCK, SELL, FLI1, EGFL6, IGF1, ADGRA2, IFI30, ECM2, CD247, FCGR2A, ITGBL1, GPR65, WIPF1, SH2D1A, CCL5, NCKAP1L, CXCL12, SLA, LRRC32, TFEC, MYO1F, PIK3R5, PLPPR4, NFKBIA, BGN, HLA-E, SCUBE2, SRGN, CD93, CD248, HLA-DMA, ASPN, FCER1G, COL15A1, ITGAM, ZFPM2, HLA-DPB1, CYBB, HLA-DPA1, GIMAP5, FPR1, FOXF1, PTGER2, CTSS, CH25H, COMP, NOX4, MNDA, GREM1, PRF1, BTK, CLEC7A, ITGAL, DIO2, GZMH, DDR2, C3AR1, NCF4, FGR, SERPING1, AOAH, PAPPA, TNFRSF1B, RUNX1T1, GIMAP6, RAC2, KLRB1, ENPP2, DOCK2, PLEK, ALOX5AP, PDE2A, TLR7, MS4A6A, TPP1, KLRK1, MS4A4A, VNN2, SPON1, P2RY14, WNT2, PLXDC1, AOC3, FGL2, HCLS1, HLA-G, CLEC4A, LSP1, KDR, RSAD2, S100A8, ADAM8, TAP1, CCN4, AIF1, TPST2, EMCN, ARHGAP15, PTGER3, LAIR1, PTGER4, RASGRP3, LGALS9, PRKG1, CCR1, GZMB, ARHGAP28, LILRB1, PTPRE, COL14A1, CD27, PSTPIP1, NKG7, THBS2, LYZ, HLA-DRA, GIMAP4, CSF1R, OLFML2B, FYB1, BIN2, RAMP3, CST7, PTGIS, SFRP4, MICAL1, RHOH, MSN, LMOD1, CD33, LAPTM5, SGCD, PTPRC, RASSF2, TENM4, MMP3, CD200, PDGFRB, ITK, IL1B, FASLG, TRAF3IP3, FBLN2, ARHGDIB, SULF1, MXRA5, PVRIG

Column: 12935_2025_3844_MOESM1_ESM.xlsx-gene-Unnamed_2
Genes (270): CD14, IL2RG, MS4A4A, RNASE6, MSN, CCN4, NME8, MNDA, ARHGAP15, FMO1, COL10A1, IL2RB, PCDH12, CCR1, RAMP3, PDE2A, LAPTM5, GZMB, SGCD, C1QA, HCK, ZEB2, NFKBIA, C3AR1, ITIH5, HDC, ITGAM, IL18RAP, GBP1, COMP, S100A8, IL32, LCK, CLEC7A, COL5A3, SH2B3, SH2D1A, FYB1, TGFB1, FGL2, CDH5, PLXNC1, FCGR2A, HLA-B, MAFB, ZFPM2, SRGN, SP140, FLI1, KLRB1, TFEC, COL1A2, TYROBP, GNLY, ARHGDIB, EMCN, KDR, PRKG1, LPXN, LRRC15, LAIR1, CLEC4A, GLRX, EVI2B, IGF1, PLEK, PSTPIP1, TNFSF4, IL1B, CCR7, IL18R1, SIGLEC1, IFI30, SAMSN1, P2RY14, CD3D, PAPPA, COL14A1, IKZF1, CD200, PVRIG, FPR1, DCN, PTPRC, SERPING1, CD300A, ITM2A, KLRK1, FAP, VNN2, RSAD2, LGALS9, BIN2, GBP2, ADAM12, TNN, ZAP70, NCKAP1L, TCF21, TRAT1, VSIG4, LDB2, LCP2, DDR2, MICAL1, DOCK2, MFAP5, TPST2, EDNRA, OLFML2B, ECM2, NCF4, ERG, SPON2, ITK, IL4R, TNFAIP3, SULF1, RUNX1T1, CD247, CD53, IL10RA, CXCL12, CD69, ADGRA2, THBS2, PTGIS, EDIL3, TENM4, COL8A2, SAMHD1, NKG7, CH25H, PTGER3, CASP1, VCAM1, SELL, TPP1, LILRB2, ADCY7, LSP1, GREM1, SLA, FCER1G, CYBB, TCIRG1, ADAM8, CST7, CD163, CD33, ARHGEF6, LY96, ACTG2, RABGAP1L, PTPRCAP, FOXF1, HCLS1, FRZB, ABCA6, LILRB1, APBB1IP, COX7A1, FBLN2, RAB27A, COL6A3, RARRES2, F13A1, PRF1, CD93, ISLR, MYO1F, LYZ, ATP8B4, MAF, RGS1, PLPPR4, ALOX5AP, IGSF6, NOX4, RHOH, ENPP2, RASSF2, WNT2, VAV1, CD2, EMP3, BGN, GMIP, SFRP4, CXCL9, NCF2, PTGER2, EGFL6, CD52, GIMAP6, GZMH, SELPLG, HLA-G, MS4A6A, RASGRP3, ARHGAP28, CXCL14, BCL2A1, GPR65, MMP3, S100A9, LMOD1, PLXDC1, IRF8, ASPN, CSF1R, WIPF1, PTGER4, CD48, OLFML1, CD74, COL3A1, AOC3, COL15A1, PIK3R5, ITIH3, MFSD1, CLEC2B, ZNF423, FASLG, GIMAP5, CD37, RHOG, AOAH, GZMK, PTPRE, CILP, ITGA4, CD86, CTSS, BTK, ITGB2, LRRC32, TNFRSF1B, GIMAP4, ITGAL, LUM, RAC2, FGR, MXRA5, CSTA, RGS4, CORO1A, TLR7, HEPH, TRAF3IP3, IL7R, ENPEP, ADAMTS5, ITGBL1, LY86, PDGFRB, C1QB, SCUBE2, CCDC69, MSR1, DIO2, GMFG, FCGR2B, TLR2, CD27, CD248, HGF, CD302, KCNJ8
